Source: Rummagene, which extracts columns of genes from supplementary tables. Genes are given as human symbols even where the study used another organism, and not in the table's order.

Genes (6): C7, C6, C4A, C2, C5, C3
Column: v1.xml-Table_1-Unnamed_1

Paper: PMC13507087
